Source: Rummagene, which extracts columns of genes from supplementary tables. Genes are given as human symbols even where the study used another organism, and not in the table's order.

Genes (5): ACTA2, CASP1, GAPDH, NLRP3, NOX4
Column: wjh-17-12-112835.nxml-Table_1-Target_gene

Paper: PMC12754455
